Paper: PMC5780094
Gene lists read by software from the paper's tables and supplementary files (Rummagene). Names were converted to human gene symbols, whatever the organism studied; row order is not kept.

Column: mmr-17-01-1555.nxml--Node
Caption: in myocardial infarction. The expression significance of these risk genes is presented in in **Table II**  Risk genes in myocardial infarction samplesHES5ZNF417GLRA2OR8D2HOXA7FABP6MUSKHTR6GRIP2OR51M1OR1C1KLRK1VEGFAAKAP12RHEB
Genes (10): AKAP12, EHBP1, EXOC6B, FABP4, GLRA2, GLRA3, GRB10, MED13L, PPP1R3A, SOX4

Column: mmr-17-01-1555.nxml--Gene
Genes (15): AKAP12, FABP6, GLRA2, GRIP2, HES5, HOXA7, HTR6, KLRK1, MUSK, OR1C1, OR51M1, OR8D2, RHEB, VEGFA, ZNF417
